Paper: PMC6329797 (part 1 of 2)
Source: Rummagene, which extracts columns of genes from supplementary tables. Genes are given as human symbols even where the study used another organism, and not in the table's order.

Column: 41392_2018_34_MOESM2_ESM.xlsx-Suppl_Table_S1A-Supplementary_Tables_S1A_Genes_Selected_for_MFA_of_Gene_Expression_Copy_Number_to_the_Cisplatin_GI50
Caption: cisplatin, carboplatin, and oxaliplatin, 179, 90, and 288 genes were implicated, respectively (Supplementary Table **S1**)  Supplementary Tables
Genes (178): TP73 RAD51C TLR4 XPA HSPB1 PRKAG1 MAPK14 RECQL RAD51D MAPK12 SLC22A15 MAPK13 TWIST1 BAD FANCI FANCE ATP7A FASLG MAPK8 SLC22A6 NTHL1 CFLAR PSMA2 SLC22A17 RAD50 SLC22A2 MAPK1 HMGB1 GSTP1 CDKN2C MAP3K1 POLD2 PLAA NEIL2 BARD1 H2AX LUC7L3 MLH1 MRE11 FANCF MSH6 SLC22A10 MAPK11 YWHAQ SLC22A1 MSH2 NEIL1 BRIP1 SLX4 GSX1 FANCL ERCC1 SLC22A11 ABCB1 SLC22A8 FANCC FOS MT2A PARP1 CLPTM1L POLH FANCM TNF ATM BCL2 BRCA2 SLC22A9 BRCA1 ATG5 PRKAG3 RFC2 UNG MNAT1 SLC7A1 TP63 SLC22A3 PMAIP1 PNKP MAP2K4 TOPBP1 XPC ERCC4 SLC22A12 ERCC2 GSTT1 PSMC2 TFRC FANCG SLX1A NFKB1 PMS2 SLC67A1 POLE APEX1 XRCC4 ATP7B PRKAB2 RECQL4 POLD1 POLQ CASP7 YWHAB ATR CHEK1 DCLRE1A AKT1 ABL1 SLC31A2 SLC22A13 AKT2 EGFR SLC31A1 FANCB SLC22A5 ERCC6 YWHAZ RFC3 YBX1 CLK1 POLD3 PRKCG YAP1 BCL2L1 PARP2 MTMR11 POLN PRKCA YWHAE FAAP100 POLR2H FEN1 GSTM1 NFKB2 MGMT FANCA GSX2 SLC22A4 PRKAB1 MUS81 PRKAA1 PTEN YWHAG SLC22A14 ERCC5 LIG3 XRCC3 CHEK2 TP53 KRT8 LIG4 FANCD2 PRKCB PRKAA2 NBN MAP3K5 FAAP24 MT1A EIF2AK2 XRCC2 CASP6 PRKAG2 SLC22A7 FAN1 RBBP8 SLC22A16 YWHAH MAPK3 BHLHE40 EME1 PALB2 GSTO1 MT3 MT4 ALKBH3 DCLRE1B XRCC5 SNAI1 BBC3

Column: 41392_2018_34_MOESM2_ESM.xlsx-Suppl_Table_S1B-Supplementary_Tables_S1B_Genes_Selected_for_MFA_of_Gene_Expression_Copy_Number_to_the_Carboplatin_GI50
Caption: cisplatin, carboplatin, and oxaliplatin, 179, 90, and 288 genes were implicated, respectively (Supplementary Table **S1**)  Supplementary Tables
Genes (89): LIG3 EIF4E2 MTRR VEGFD MAPK3 VEGFC AKT2 SLC31A1 SGK2 MTHFR PIK3CA EGFR L1CAM EIF3G MTR NRAS EIF3K BAD CRTC2 MAPK1 ALDH3A1 RAF1 E2F1 ACSS2 AKT1S1 TP53 ALB ETS2 EIF3A THEM4 XRCC1 EIF3J MAD1L1 ERCC4 SLC19A1 SGK1 ATP7B CLCN6 TYMS EIF3D PIK3CB NEDD4L LRIG1 HRAS EIF3E TIGD1 VEGFB RAD50 AKT1 LIG1 OPRM1 ABCB1 MTOR MAD2L1 GSTT1 SCN10A MAP3K1 GPX5 BCL2L1 KRAS EIF3I DSCAM EIF3B ALDH1A1 UGT1A1 EGF SOX10 MRE11 EIF3F RRM1 TRAF6 NLRP1 PTEN NBN PDPK1 EIF3H ERCC1 CYP2C18 GSR BID EIF3C GNGT1 FNTB TSC22D3 SRC ENOSF1 VEGFA CYP2C8 BCL2

Column: 41392_2018_34_MOESM2_ESM.xlsx-Suppl_Table_S1C-Supplementary_Tables_S1C_Genes_Selected_for_MFA_of_Gene_Expression_Copy_Number_to_the_Oxaliplatin_GI50
Caption: cisplatin, carboplatin, and oxaliplatin, 179, 90, and 288 genes were implicated, respectively (Supplementary Table **S1**)  Supplementary Tables
Genes (284): MTHFR RB1 NSD2 MLH1 PDZD8 CCND1 MGMT G6PD CASP3 VKORC1 MT2A IFT25 IL17F NFIX KRAS LGR5 SLC22A3 GSTA1 KLK11 SLCO1B1 TYMS GNA13 MSLN BCR ABCB1 BTG4 TGFB1 MYB FLT4 SLC22A7 SLC2A1 PMS2 LIG3 RAD51 SLC47A1 KISS1 XRCC3 ABCC1 UGT1A1 CCN1 ACE CDA MUC4 EIF1 ERCC3 APOBEC2 ARHGEF4 AGXT CTNNB1 RAD52 TPMT SLC22A2 NQO1 REV3L GCKR ABCC5 MBD4 CYP2C9 DCTD EGF MT1A CASP9 PARP15 PRPF4 BMAL1 CASP8 IL13 S100A4 OTC WDFY1 PIK3CA HOXC8 BRCA2 NMT1 PON1 SCN1A RRM1 ZNF350 FCGR2A SLC19A1 MDM2 PLEKHA1 ANKH NOTCH1 CYP2E1 GRTP1 MET AP3M2 NAB1 JPH1 TP53BP1 CAMK2N1 PANK3 FLT1 CCNH GSTP1 IL10 GABARAPL1 ERBB2 ATOX1 PARP1 CHEK2 FCGR3A LBR ATP7A ERCC2 STK11 MTOR NADK2 IQGAP2 VPS13C TSSC4 HNF1A FZD2 KIF5B TP53 APOE FGF1 COX17 CDKN2A SLC29A3 CHEK1 IL1B NSFL1C KDR NAGK POLE4 APPBP2 SLC31A1 MAP2K4 BRAF GSTT1 PTGS2 SGPP2 SERPINA3 ERCC6 ABCG2 SLC29A4 PLS1 PSCA BRCA1 MAP7 CYP1B1 VEGFA FGF2 ERGIC1 SLC29A1 IGF1 TP73 PARD3B SMARCA1 ERCC4 SESN1 SOD1 NPEPPS CYP2C19 CEP290 XRCC5 BAX CDCA7 PRAM1 SLC29A2 NAT2 ITGAV SOD2 PPARG HIF1A PTEN TPT1 TAC1 SOD3 PDGFRA KLC3 CD33 SMAD4 NOS2 DPYD CDKN1A BCL2 LDHA ERCC5 CASP10 GPX1 RUNX3 AP1M1 IL6 ITGA1 SLC28A3 SELE EGFR CSPP1 IL4 AKT2 ZNF775 APC SMURF2 CCS NAB2 SRGAP1 IGF2BP2 MIGA1 HMGB1 CYP1A2 POLH CXCR4 IGF2R OGG1 CXCR2 SLC28A1 POLB HLA-B FOXC1 LDLR GSTM1 MSH6 CLCN6 SLC35A3 CYP1A1 ESR2 CD52 ICAM5 UMPS FGFR4 PEX7 SLC28A2 CYP3A5 NFKB1 KCND1 IDH2 NFE2L2 CTH SRPK1 TNF ATP7B FAM81A LTA LIG4 PROM1 CYP51A1 PROC HGF ATM NOS3 CDC42SE2 POLM TGFBRAP1 RECQL PALB2 SLC22A1 ABHD2 SULT1A1 ERCC1 MBTD1 KCNQ1 MTR CSMD1 SIAE ACYP2 XRCC1 MPO BPTF CYP3A4 IGF1R SLC39A10 ABCC2 KLF3 FZD5 PRSS1 CPT1A LGR4 NBN MGAT4A PIK3CD GSK3B NUP88 CYP2A6 IGFBP3 RNF141 APEX1 MIA2 RNF19B MSH2 CXCL8 KIT

Column: 41392_2018_34_MOESM2_ESM.xlsx-Suppl_Table_S3A-Unnamed_4
Caption: cisplatin, carboplatin, and oxaliplatin, 179, 90, and 288 genes were implicated, respectively (Supplementary Table **S1**)  Supplementary Tables
Genes (5): BARD1 CFLAR BCL2L1 CDKN2C BCL2

Column: 41392_2018_34_MOESM2_ESM.xlsx-Suppl_Table_S3A-Unnamed_5
Caption: cisplatin, carboplatin, and oxaliplatin, 179, 90, and 288 genes were implicated, respectively (Supplementary Table **S1**)  Supplementary Tables
Genes (6): FAAP24 CDKN2C CFLAR BCL2L1 ERCC2 BCL2

Column: 41392_2018_34_MOESM2_ESM.xlsx-Suppl_Table_S3A-Unnamed_6
Caption: cisplatin, carboplatin, and oxaliplatin, 179, 90, and 288 genes were implicated, respectively (Supplementary Table **S1**)  Supplementary Tables
Genes (9): CDKN2C BCL2L1 CFLAR PNKP FEN1 ERCC6 ERCC2 MAP3K1 FAAP24

Column: 41392_2018_34_MOESM2_ESM.xlsx-Suppl_Table_S3A-Unnamed_7
Caption: cisplatin, carboplatin, and oxaliplatin, 179, 90, and 288 genes were implicated, respectively (Supplementary Table **S1**)  Supplementary Tables
Genes (11): ERCC2 GSTO1 POLQ CDKN2C MAP3K1 FAAP24 GSTP1 CFLAR MAPK3 ERCC6 FEN1

Column: 41392_2018_34_MOESM2_ESM.xlsx-Suppl_Table_S3A-Unnamed_8
Caption: cisplatin, carboplatin, and oxaliplatin, 179, 90, and 288 genes were implicated, respectively (Supplementary Table **S1**)  Supplementary Tables
Genes (11): MAPK3 NFKB1 FAAP24 FEN1 MSH2 PRKAA2 PNKP ERCC6 MAP3K1 CFLAR ERCC2

Column: 41392_2018_34_MOESM2_ESM.xlsx-Suppl_Table_S3A-Unnamed_9
Caption: cisplatin, carboplatin, and oxaliplatin, 179, 90, and 288 genes were implicated, respectively (Supplementary Table **S1**)  Supplementary Tables
Genes (15): FOS GSTP1 MAPK3 FEN1 FAAP24 NFKB1 MAP3K1 PRKCA GSTO1 POLD1 ERCC2 MSH2 ERCC6 MAPK13 POLQ

Column: 41392_2018_34_MOESM2_ESM.xlsx-Suppl_Table_S3A-Unnamed_10
Caption: cisplatin, carboplatin, and oxaliplatin, 179, 90, and 288 genes were implicated, respectively (Supplementary Table **S1**)  Supplementary Tables
Genes (14): PRKAA2 NFKB2 GSTP1 FOS MSH2 MAP3K1 PRKCB GSTO1 ERCC6 SLC22A5 FEN1 MAPK3 FAAP24 MT2A

Column: 41392_2018_34_MOESM2_ESM.xlsx-Suppl_Table_S3A-Unnamed_11
Caption: cisplatin, carboplatin, and oxaliplatin, 179, 90, and 288 genes were implicated, respectively (Supplementary Table **S1**)  Supplementary Tables
Genes (15): SNAI1 FEN1 FAAP24 GSTP1 PNKP PRKCA NFKB1 MAPK3 NFKB2 MT2A MAPK13 GSTO1 FOS MAP3K1 TLR4

Column: 41392_2018_34_MOESM2_ESM.xlsx-Suppl_Table_S3A-Unnamed_12
Caption: cisplatin, carboplatin, and oxaliplatin, 179, 90, and 288 genes were implicated, respectively (Supplementary Table **S1**)  Supplementary Tables
Genes (14): GSTP1 POLD1 MSH2 MAP3K1 GSTO1 NFKB2 FOS FEN1 MAPK3 TP63 PNKP PRKCB MAPK13 NFKB1

Column: 41392_2018_34_MOESM2_ESM.xlsx-Suppl_Table_S3A-Unnamed_13
Caption: cisplatin, carboplatin, and oxaliplatin, 179, 90, and 288 genes were implicated, respectively (Supplementary Table **S1**)  Supplementary Tables
Genes (15): POLD1 TWIST1 MAPK3 GSTO1 NFKB1 MSH2 GSTP1 NFKB2 SLC22A5 MAP3K1 MAPK13 FOS PNKP PRKAA2 MT2A

Column: 41392_2018_34_MOESM2_ESM.xlsx-Suppl_Table_S3A-Unnamed_14
Caption: cisplatin, carboplatin, and oxaliplatin, 179, 90, and 288 genes were implicated, respectively (Supplementary Table **S1**)  Supplementary Tables
Genes (14): POLD1 SNAI1 MAPK3 SLC31A2 MSH2 SLC22A5 PRKCA POLQ MAP3K1 PRKAA2 PNKP GSTO1 GSTP1 NFKB1

Column: 41392_2018_34_MOESM2_ESM.xlsx-Suppl_Table_S3A-Unnamed_15
Caption: cisplatin, carboplatin, and oxaliplatin, 179, 90, and 288 genes were implicated, respectively (Supplementary Table **S1**)  Supplementary Tables
Genes (16): NFKB2 SLC22A5 GSTP1 MAPK13 MAP3K1 PRKCB TP63 SNAI1 PRKCA MT2A MAPK3 PRKAA2 POLQ PNKP MSH2 POLD1

Column: 41392_2018_34_MOESM2_ESM.xlsx-Suppl_Table_S3A-Unnamed_16
Caption: cisplatin, carboplatin, and oxaliplatin, 179, 90, and 288 genes were implicated, respectively (Supplementary Table **S1**)  Supplementary Tables
Genes (13): PRKAA2 PRKCB TLR4 SLC22A5 PNKP TWIST1 SNAI1 NFKB1 PRKCA POLD1 MAP3K1 MAPK3 MT2A

Column: 41392_2018_34_MOESM2_ESM.xlsx-Suppl_Table_S3A-Unnamed_17
Caption: cisplatin, carboplatin, and oxaliplatin, 179, 90, and 288 genes were implicated, respectively (Supplementary Table **S1**)  Supplementary Tables
Genes (15): SLC22A5 TWIST1 TLR4 TP63 MAPK13 PRKCA PRKAA2 PRKCB POLD1 SLC31A2 NFKB1 NFKB2 POLQ MSH2 PNKP

Column: 41392_2018_34_MOESM2_ESM.xlsx-Suppl_Table_S3A-Unnamed_18
Caption: cisplatin, carboplatin, and oxaliplatin, 179, 90, and 288 genes were implicated, respectively (Supplementary Table **S1**)  Supplementary Tables
Genes (14): MT2A POLQ MAPK3 TLR4 PRKCB NFKB1 TWIST1 PRKAA2 PNKP TP63 PRKCA SNAI1 POLD1 SLC31A2

Column: 41392_2018_34_MOESM2_ESM.xlsx-Suppl_Table_S3A-Unnamed_19
Caption: cisplatin, carboplatin, and oxaliplatin, 179, 90, and 288 genes were implicated, respectively (Supplementary Table **S1**)  Supplementary Tables
Genes (13): POLD1 NFKB2 TP63 NFKB1 TWIST1 MSH2 SLC22A5 PRKAA2 TLR4 PRKCB POLQ PNKP SNAI1

Column: 41392_2018_34_MOESM2_ESM.xlsx-Suppl_Table_S3A-Unnamed_20
Caption: cisplatin, carboplatin, and oxaliplatin, 179, 90, and 288 genes were implicated, respectively (Supplementary Table **S1**)  Supplementary Tables
Genes (12): TWIST1 SLC31A2 PRKCB SNAI1 PRKAA2 POLQ POLD1 NFKB2 MT2A PRKCA TLR4 SLC22A5

Column: 41392_2018_34_MOESM2_ESM.xlsx-Suppl_Table_S3A-Unnamed_21
Caption: cisplatin, carboplatin, and oxaliplatin, 179, 90, and 288 genes were implicated, respectively (Supplementary Table **S1**)  Supplementary Tables
Genes (8): POLD1 PRKCA SNAI1 PRKCB POLQ NFKB1 SLC31A2 SLC22A5

Column: 41392_2018_34_MOESM2_ESM.xlsx-Suppl_Table_S3A-Unnamed_22
Caption: cisplatin, carboplatin, and oxaliplatin, 179, 90, and 288 genes were implicated, respectively (Supplementary Table **S1**)  Supplementary Tables
Genes (7): SNAI1 POLQ SLC22A5 TLR4 NFKB2 PRKAA2 SLC31A2

Column: 41392_2018_34_MOESM2_ESM.xlsx-Suppl_Table_S3A-Unnamed_23
Caption: cisplatin, carboplatin, and oxaliplatin, 179, 90, and 288 genes were implicated, respectively (Supplementary Table **S1**)  Supplementary Tables
Genes (8): PNKP SLC31A2 PRKCB PRKAA2 TWIST1 SNAI1 TLR4 TP63

Column: 41392_2018_34_MOESM2_ESM.xlsx-Suppl_Table_S3A-Unnamed_24
Caption: cisplatin, carboplatin, and oxaliplatin, 179, 90, and 288 genes were implicated, respectively (Supplementary Table **S1**)  Supplementary Tables
Genes (6): TWIST1 PRKCA SLC22A5 TP63 PRKCB SNAI1

Column: 41392_2018_34_MOESM2_ESM.xlsx-Suppl_Table_S3B-Unnamed_3
Caption: cisplatin, carboplatin, and oxaliplatin, 179, 90, and 288 genes were implicated, respectively (Supplementary Table **S1**)  Supplementary Tables
Genes (5): ATP7B EIF3I AKT1 EIF3K EGF

Column: 41392_2018_34_MOESM2_ESM.xlsx-Suppl_Table_S3B-Unnamed_4
Caption: cisplatin, carboplatin, and oxaliplatin, 179, 90, and 288 genes were implicated, respectively (Supplementary Table **S1**)  Supplementary Tables
Genes (5): EIF4E2 EIF3K EIF3I EGF ATP7B

Column: 41392_2018_34_MOESM2_ESM.xlsx-Suppl_Table_S3B-Unnamed_5
Caption: cisplatin, carboplatin, and oxaliplatin, 179, 90, and 288 genes were implicated, respectively (Supplementary Table **S1**)  Supplementary Tables
Genes (7): EIF3I GNGT1 EGF EIF4E2 ERCC1 EIF3K LIG3

Column: 41392_2018_34_MOESM2_ESM.xlsx-Suppl_Table_S3B-Unnamed_6
Caption: cisplatin, carboplatin, and oxaliplatin, 179, 90, and 288 genes were implicated, respectively (Supplementary Table **S1**)  Supplementary Tables
Genes (9): ETS2 EIF3I ERCC1 EIF3K GSR EIF4E2 MAD2L1 GNGT1 LIG3

Column: 41392_2018_34_MOESM2_ESM.xlsx-Suppl_Table_S3B-Unnamed_7
Caption: cisplatin, carboplatin, and oxaliplatin, 179, 90, and 288 genes were implicated, respectively (Supplementary Table **S1**)  Supplementary Tables
Genes (11): EIF3K KRAS ERCC1 GNGT1 EIF4E2 LIG3 GSR HRAS ETS2 MAD2L1 OPRM1

Column: 41392_2018_34_MOESM2_ESM.xlsx-Suppl_Table_S3B-Unnamed_8
Caption: cisplatin, carboplatin, and oxaliplatin, 179, 90, and 288 genes were implicated, respectively (Supplementary Table **S1**)  Supplementary Tables
Genes (11): ERCC1 KRAS HRAS GSR GNGT1 RAD50 MAD2L1 LIG3 EIF4E2 ETS2 MTHFR

Column: 41392_2018_34_MOESM2_ESM.xlsx-Suppl_Table_S3B-Unnamed_9
Caption: cisplatin, carboplatin, and oxaliplatin, 179, 90, and 288 genes were implicated, respectively (Supplementary Table **S1**)  Supplementary Tables
Genes (13): MAD2L1 NLRP1 RAF1 GNGT1 MTR ERCC1 KRAS ETS2 GSR NEDD4L HRAS MTHFR LIG3

Column: 41392_2018_34_MOESM2_ESM.xlsx-Suppl_Table_S3B-Unnamed_10
Caption: cisplatin, carboplatin, and oxaliplatin, 179, 90, and 288 genes were implicated, respectively (Supplementary Table **S1**)  Supplementary Tables
Genes (14): KRAS MTR NRAS HRAS NEDD4L MTHFR ETS2 SCN10A NLRP1 SGK1 GNGT1 GSR LIG3 MAD2L1

Column: 41392_2018_34_MOESM2_ESM.xlsx-Suppl_Table_S3B-Unnamed_11
Caption: cisplatin, carboplatin, and oxaliplatin, 179, 90, and 288 genes were implicated, respectively (Supplementary Table **S1**)  Supplementary Tables
Genes (15): NEDD4L SGK1 MTR NRAS GNGT1 GSR RAF1 MTHFR KRAS RAD50 MAD2L1 OPRM1 VEGFB NLRP1 LIG3

Column: 41392_2018_34_MOESM2_ESM.xlsx-Suppl_Table_S3B-Unnamed_12
Caption: cisplatin, carboplatin, and oxaliplatin, 179, 90, and 288 genes were implicated, respectively (Supplementary Table **S1**)  Supplementary Tables
Genes (14): OPRM1 MAD2L1 VEGFC RAF1 HRAS SCN10A MTR NEDD4L NLRP1 VEGFB LIG3 RAD50 NRAS MTHFR

Column: 41392_2018_34_MOESM2_ESM.xlsx-Suppl_Table_S3B-Unnamed_13
Caption: cisplatin, carboplatin, and oxaliplatin, 179, 90, and 288 genes were implicated, respectively (Supplementary Table **S1**)  Supplementary Tables
Genes (15): NLRP1 MTR VEGFC RAF1 OPRM1 KRAS MAD2L1 LIG3 SCN10A TP53 TIGD1 NRAS SGK1 NEDD4L RAD50

Column: 41392_2018_34_MOESM2_ESM.xlsx-Suppl_Table_S3B-Unnamed_14
Caption: cisplatin, carboplatin, and oxaliplatin, 179, 90, and 288 genes were implicated, respectively (Supplementary Table **S1**)  Supplementary Tables
Genes (15): SGK1 TP53 NLRP1 MTR MTHFR SCN10A NRAS VEGFB NEDD4L TIGD1 LIG3 RAF1 RAD50 OPRM1 MAD2L1

Column: 41392_2018_34_MOESM2_ESM.xlsx-Suppl_Table_S3B-Unnamed_15
Caption: cisplatin, carboplatin, and oxaliplatin, 179, 90, and 288 genes were implicated, respectively (Supplementary Table **S1**)  Supplementary Tables
Genes (12): NRAS SCN10A VEGFB OPRM1 RAD50 VEGFC MTR TIGD1 NLRP1 TP53 RAF1 MAD2L1

Column: 41392_2018_34_MOESM2_ESM.xlsx-Suppl_Table_S3B-Unnamed_16; 41392_2018_34_MOESM2_ESM.xlsx-Suppl_Table_S5B-Unnamed_16
Caption: cisplatin, carboplatin, and oxaliplatin, 179, 90, and 288 genes were implicated, respectively (Supplementary Table **S1**)  Supplementary Tables
Genes (13): MTR RAD50 TP53 NEDD4L SCN10A NRAS TIGD1 VEGFB SGK1 OPRM1 RAF1 VEGFC NLRP1

Column: 41392_2018_34_MOESM2_ESM.xlsx-Suppl_Table_S3B-Unnamed_17; 41392_2018_34_MOESM2_ESM.xlsx-Suppl_Table_S5B-Unnamed_17
Caption: cisplatin, carboplatin, and oxaliplatin, 179, 90, and 288 genes were implicated, respectively (Supplementary Table **S1**)  Supplementary Tables
Genes (12): VEGFB RAF1 TP53 SGK1 RAD50 SCN10A NLRP1 NEDD4L VEGFC OPRM1 TIGD1 NRAS

Column: 41392_2018_34_MOESM2_ESM.xlsx-Suppl_Table_S3B-Unnamed_18
Caption: cisplatin, carboplatin, and oxaliplatin, 179, 90, and 288 genes were implicated, respectively (Supplementary Table **S1**)  Supplementary Tables
Genes (9): TP53 TIGD1 NLRP1 VEGFB SCN10A RAD50 VEGFC OPRM1 RAF1

Column: 41392_2018_34_MOESM2_ESM.xlsx-Suppl_Table_S3B-Unnamed_19
Caption: cisplatin, carboplatin, and oxaliplatin, 179, 90, and 288 genes were implicated, respectively (Supplementary Table **S1**)  Supplementary Tables
Genes (8): SGK1 RAF1 SCN10A VEGFB OPRM1 VEGFC RAD50 TP53

Column: 41392_2018_34_MOESM2_ESM.xlsx-Suppl_Table_S3B-Unnamed_20
Caption: cisplatin, carboplatin, and oxaliplatin, 179, 90, and 288 genes were implicated, respectively (Supplementary Table **S1**)  Supplementary Tables
Genes (7): RAF1 VEGFC VEGFB RAD50 TIGD1 SGK1 SCN10A

Column: 41392_2018_34_MOESM2_ESM.xlsx-Suppl_Table_S3B-Unnamed_22
Caption: cisplatin, carboplatin, and oxaliplatin, 179, 90, and 288 genes were implicated, respectively (Supplementary Table **S1**)  Supplementary Tables
Genes (5): TP53 SCN10A VEGFB TIGD1 VEGFC

Column: 41392_2018_34_MOESM2_ESM.xlsx-Suppl_Table_S3C-Unnamed_3
Caption: cisplatin, carboplatin, and oxaliplatin, 179, 90, and 288 genes were implicated, respectively (Supplementary Table **S1**)  Supplementary Tables
Genes (5): ABCG2 APOBEC2 AGXT BRAF BCL2

Column: 41392_2018_34_MOESM2_ESM.xlsx-Suppl_Table_S3C-Unnamed_4
Caption: cisplatin, carboplatin, and oxaliplatin, 179, 90, and 288 genes were implicated, respectively (Supplementary Table **S1**)  Supplementary Tables
Genes (7): AGXT CSMD1 BCL2 BRAF APOBEC2 ICAM5 CLCN6

Column: 41392_2018_34_MOESM2_ESM.xlsx-Suppl_Table_S3C-Unnamed_5
Caption: cisplatin, carboplatin, and oxaliplatin, 179, 90, and 288 genes were implicated, respectively (Supplementary Table **S1**)  Supplementary Tables
Genes (7): BCL2 APOBEC2 CLCN6 IGF1R CSMD1 FCGR2A BRAF

Column: 41392_2018_34_MOESM2_ESM.xlsx-Suppl_Table_S3C-Unnamed_6
Caption: cisplatin, carboplatin, and oxaliplatin, 179, 90, and 288 genes were implicated, respectively (Supplementary Table **S1**)  Supplementary Tables
Genes (9): CSMD1 ICAM5 BCL2 GRTP1 CLCN6 KISS1 BRAF HIF1A FCGR2A
